Paper: PMC6054845
Gene lists read by software from the paper's tables and supplementary files (Rummagene). Names were converted to human gene symbols, whatever the organism studied; row order is not kept.

Column: 12974_2018_1245_MOESM1_ESM.docx-0-Human_primers_for_RT-qPCR
Caption: oligo dT primers. The primers used for the study are listed in (Additional file **1**)  Table S1. The list of oligonucleotides. (DOCX 18 kb)
Genes (7): MMP14 GAPDH MMP9 MMP3 MMP2 TBP LTAP1
